Paper: PMC10849733
Gene lists read by software from the paper's tables and supplementary files (Rummagene). Names were converted to human gene symbols, whatever the organism studied; row order is not kept.

Column: media-5.xlsx-Gene_Name-RTN4
Genes (814): CSPG4, SCAMP1, SAMM50, ASCC3, STIM1, TMEM201, NCAPG2, GPD2, DOCK7, MAP1B, STAG1, PREB, SLC30A7, MAP4K4, MASTL, BRCA2, CEP97, GMPS, ITGB1, MACF1, PPP1R15B, RFTN1, NOTCH2, DST, PSMD2, SEC23IP, FMNL1, JAK1, SNX27, DOCK6, PLEKHG3, PTPN12, SMPD4, AIFM1, GANAB, PKP4, GSPT2, RANBP2, CRIM1, ITPRID2, UBR4, CHTF18, PDGFRB, USP54, DHX16, ZC3HAV1, SMCHD1, PTDSS1, YES1, CYLD, ANKRD28, LBR, UHRF1, DCTN1, RINT1, HLA-C, KTN1, AHCYL1, ROCK2, SLC39A14, NUP155, PAK2, SEC24A, GIPC1, LAMB3, SCD, ANKHD1, ACBD3, STBD1, EIF4A3, ATL1, AMFR, STRN, NUP210, DHX38, NEFL, PSMC5, MTUS1, CLMN, TOM1, SCFD1, CD151, GGCX, YAP1, USP19, CLCN7, RETREG3, IQSEC1, BAG6, MCM5, LRSAM1, VANGL1, SLC33A1, RETREG2, TAOK1, CHML, KIRREL1, PAK4, ABRAXAS1, VPS13A, MAGED2, NSF, MCAM, ACKR3, FTL, ATP1A1, SNX18, THBS1, ARHGAP1, EIF4B, VCP, TRIM22, RNF20, PRKDC, SLC12A7, SNRNP70, MRE11, GNAS, KPNA2, ITGAV, TMEM209, CTTNBP2NL, AP2M1, TGFBR1, SMCR8, BRIP1, GART, TCF12, NCAPH, ZFR, PTPN1, AHNAK2, GBF1, AMIGO2, EIF2B4, STX18, TK1, NUP205, MRC2, ITGA2, PPP1R13L, SACK1G, CD63, NBR1, HLA-B, DNAJC1, GPAT4, TEX2, SUMO1, WWP2, LAMC1, KIFC1, SLC4A7, AMPD2, BAG3, ROCK1, KIF20A, SEC63, SENP1, DYNC1LI1, KIAA1217, ERCC6L, RHOT2, TBC1D1, TMEM200A, PTPN23, KLC2, WASHC2A, CLPTM1L, HDLBP, FKBP15, AHCY, DDX19B, DCBLD2, VCL, CD81, PTPN2, GOLT1B, KIF11, PSMD3, TOX4, SLC30A1, CTTN, CLPTM1, MAP4, PDCD6IP, ARL6IP6, CNOT12, PDGFRA, GNAI3, MTHFD1, RHOBTB3, SOAT1, RAD50, APPL1, YY2, TRPM4, EPHA2, ABHD12, QARS1, MYO18B, ATP2B2, ATP6V1A, RABGAP1L, NACC1, PRR11, SUGP2, CIP2A, DVL2, RFX1, KLC4, LRCH4, LSS, JPH2, YTHDF2, HSPA8, MYOF, ABCD3, OCRL, NUP107, SNX13, SYAP1, MIA2, UFL1, GPATCH1, TNS1, SYNRG, TAP1, ANAPC1, EPS15L1, RABGAP1, PPP2CB, PCDHB11, RDH11, SYNE1, SMC4, IL7R, RAB11FIP5, ABCF3, CCAR2, PURA, EHD4, TENM3, CCNB1, FXR1, PCNT, ACVR2A, NIBAN2, SEC31A, STX5, ZNF638, ARFGAP2, BRD7, OGA, IGF2BP2, DNM1L, PCNX1, AHCTF1, TFRC, VRK2, DDX21, SH3PXD2B, SYNE2, ALDH3A2, IARS1, LRCH1, G3BP1, TRIM27, SLC38A2, GLI2, KIDINS220, EP400, SKIC2, STAT2, ESYT1, SHC1, USP9X, VASP, SRPRA, PIGT, HUWE1, FYCO1, PLK1, SYTL4, HSPA5, SPTLC1, WDR36, HSP90B1, STAM2, TRIP6, SMC6, MYO1E, PLCB3, CTNNA1, GOLGB1, BMPR1A, PLXNA1, BRAT1, C2CD2L, TRAM1, VPS13C, ANO6, MAGEC1, USE1, PRKCA, AKAP12, UTRN, SH3BP4, ITGA3, RANBP6, ARHGAP35, RNF130, ABCF2, SREBF2, TBK1, OSMR, LEMD3, SEMA4C, ENDOD1, FLOT1, COPB2, TTC17, PIK3C2A, BAZ1B, POR, STRN4, TRIO, LRP10, TMEM63B, KDM2A, TNRC6B, PIP4P1, CAD, BLTP1, FAR1, CEP170, MEPCE, PIGK, SNX1, ERBIN, ZFYVE16, RBM15, CTNNB1, MKI67, LARP1, TMEM131, TGM2, PCDHB8, ATP6AP1, DDX23, SLK, NUMA1, SENP3, TAOK2, ARHGEF40, VARS1, AFDN, ATAD5, MVP, AFTPH, KLC1, PRKAR2A, FAM114A2, COIL, PSMC2, CENPE, RMDN3, TAX1BP1, PTK2, PBXIP1, CAMK2G, POLR1A, STEAP3, YIPF5, MAP1S, SEC23B, CALD1, PSPC1, SMARCA5, STIM2, WASL, PDLIM5, OSBP, MDN1, CSNK1A1, NUP93, MB21D2, NFIX, RPTOR, CEP350, SLC1A5, VPS33B, STK3, GPAA1, DDRGK1, ZC3H11A, PMEPA1, TRPM7, GSDME, SGPL1, DNM1, HSPA1B, EIF2AK4, CDK5RAP2, ATAD2, CAMK2D, MED23, CHMP7, CIT, MAD1L1, HACD3, ARHGEF2, RAB3GAP2, SYT11, SRP68, MIOS, PARD3, RER1, WIPI2, LZTS2, ZMYM4, RPN1, TRIP12, ATP2B1, OLA1, TCERG1, ELMO2, TBL2, INPPL1, EHBP1, IQGAP3, AUP1, RTN4, HMOX2, PSMC6, RHBDD2, SLC1A4, NUP153, SACM1L, ETF1, CNST, NDFIP1, PITPNM1, CDC20, TOR1AIP1, CCT8, UTP14A, PDLIM7, TRIM32, GGT7, MACO1, CSTF2, AMPH, TNIP1, SPECC1, SLC3A2, PSMC1, TLN1, ANXA6, AGPS, NDC1, IFNGR1, MOV10, TOR1AIP2, SEC62, ERLIN1, CCDC47, SNX2, CEP250, GEMIN4, PLD3, MBOAT2, ABCC1, AXL, TMEM43, WFS1, PRAF2, IKBIP, MCM3, LRRC8A, FLOT2, RRBP1, PARP4, GRAMD1A, CLCC1, RGPD4, ITM2C, POLR2B, SNX19, VAT1, SNX9, PRKAA1, PI4KA, MIA3, ARAP3, PEX14, CDKAL1, LRP12, DNAJB12, INF2, ABCC5, TMPO, PTPRJ, ACSL3, CCDC88A, OSBPL8, PRMT5, REPS1, MAP7D1, NIN, NUP85, LMAN1, RRM2, ARID1B, TXNRD1, ANKLE2, LPCAT1, AP3D1, ASPM, GOLGA3, ESF1, PNKP, PTRH2, TMX3, NFAT5, OSBPL9, RPS27A, CCDC9B, ERLIN2, SLC20A1, PRKD1, GGA3, ATL3, NES, ACSL4, ITGA5, EIF4G2, HSP90AB1, ITCH, CCDC102A, PCNX3, HCFC1, ADAM17, LRRC8E, EIF3M, OSBPL11, UBXN4, SMC3, HGS, DNAJC7, ATP1B1, P4HB, UBXN8, FKBP8, ATP6V0A2, ATL2, ERP44, SF3B3, PTPRF, STRN3, DYNC1H1, PKMYT1, RICTOR, TMEM185B, MTCL1, FAM171A1, PLOD2, AKAP9, USP7, MFAP3, DNAJA1, STT3A, FTH1, CCT3, LMF2, COL6A2, WWP1, CCZ1B, CDC42BPA, MTDH, CNOT1, TRIM25, GPAT3, GORASP2, CNNM3, NHSL3, SUN1, CTNNA2, EIF3H, ATP2A2, MFN2, PLXNB2, CANX, PTK7, NFXL1, RELT, SLC35F2, SEC16A, PDZD8, ERGIC2, SMARCC2, EPB41L3, XPOT, HSP90AA1, PLEKHA5, ZW10, URB1, SPART, CORO7, RELA, PSMD7, NF1, UNC45A, EIF4G1, LNPK, BEND3, NOP14, NEDD4L, FZD6, OSBPL3, AHNAK, KPNA3, SNRNP200, IRS1, NCAM1, DPYSL2, ITPR3, EZR, IFI16, CUX1, SQSTM1, GOLGA4, OSBPL10, PSMC3, PSMD13, CNNM4, TRIP11, IQSEC2, PKN1, MOSPD2, SURF4, ECE1, TACC1, TTF2, EHD1, IPO7, TACC2, RARS1, DPYSL3, TUBB2B, EIF2AK3, ANO10, APBB1, AAAS, MBOAT7, TRIP13, NECTIN2, OSBPL5, CAVIN2, NUP188, LARS1, SNX17, LIG1, ARHGAP12, DHX15, FLNA, USP32, EIF2B5, RUVBL1, CKAP5, GNAI2, PNPLA6, CERS2, MYADM, PGRMC1, SLMAP, ERBB2, ITPR1, PI4K2A, COLGALT1, STK4, DDB2, COG1, CKAP4, DSG2, SACK1D, FADS2, MON2, EPS8, SYMPK, SCARF2, PKP2, STT3B, PPAT, OXSR1, CRYBG3, MAGED1, MICAL2, LRIG3, TMEM165, PDCD11, NUP133, PIGU, GTF2I, IL6ST, MCTP2, GNA11, TMEM9, STX8, KIF5B, FAF2, HAUS5, IMPDH2, DYSF, CEP152, SIPA1L1, GNA13, SPEN, POC5, ARAP1, SYNJ2, GMEB1, SMURF1, CALCOCO2, TENM2, VPS35, LMNB2, ZYX, NCKAP1, TMCC1, GOLGA5, CAV1, OPA1, CEBPZ, PSMC4, SEPTIN9, OSBPL6, PCM1, SREK1, CEMIP2, LPP, SLC12A2, SNX14, PYGL, PTPRG, UFD1, AGFG1, GIGYF2, CLINT1, RBM5, TRRAP, MKS1, SRP54, PPWD1, SIRT1, DDX20, SLC27A4, USP16, NBAS, HIP1R, CTNND1, POGZ, MTCL3, DDR2, CD2AP, RIOX1, DDX54, MARCKSL1, EGFR, EIF3F, CDK12, USP34, ARHGAP29, RTN1, SLC2A1, MAVS, DDX50, LSG1, IPO9, FASN, ADD3, RAD21, ARFGAP1, LPCAT3, NHLRC2, QSER1, GSPT1, PIK3R4, DNMBP, USO1, TSC1, EXOC4, HNRNPM, PSMD11, CLASP2, HNRNPC, SLC7A5, UGCG, KIF2A, AQR, NCAPG, HACL2, WDR11, ESYT2, KDM1A, SLC25A13, UBA6, PARVA, CYFIP1, SEC24B, SUN2, SH3PXD2A, TMEM214, SNAP47

Column: media-5.xlsx-Gene_Name-CLIMP-63
Genes (90): PDGFRB, DDX55, PPFIA1, PI4KA, ZNF608, TMPO, TMEM214, ELP1, TEX2, MTCH2, INO80, INO80D, LAMB3, TOP2B, MBOAT7, BAZ2A, EPC1, SOAT1, LRCH4, ITGB1, LSG1, MYO5B, RIC8A, DNTTIP2, CEP104, AKAP12, MYO5A, RAD50, DNPEP, MYO1C, HSD17B11, DHX57, CALCOCO2, MYH11, MRE11, GPAA1, DHRS7, LCP1, PTPN1, ZNF281, LRCH1, CHID1, KIAA1671, POM121, FLII, UTP4, PNPLA6, NDC80, ABCC3, MYH14, AFTPH, TRIM27, USP9X, ANO6, MYO6, EHBP1, DNMT1, PPWD1, MYO18A, NMT1, PREB, SRPRA, TLK2, TRIM22, IGBP1, RTN3, ABLIM1, JPH2, TOP2A, RBM12B, ITPR1, SYNJ2, PCM1, UTP20, ESYT2, VAPA, CTNNB1, MYH9, USP19, LNPEP, RETREG2, EIF3A, DNAJB4, KTN1, SRCAP, FMNL1, CKAP4, TRIO, DDRGK1, RELA

Column: media-5.xlsx-Gene_Name-CANX
Genes (535): NOL8, NCAPD2, BTAF1, SCAF4, ZMYM4, EIF2AK3, AARS1, DOCK6, MIA3, PDGFRB, FLNC, CPSF7, LARP1, SQLE, CAPN2, PIGU, CTNNB1, USP32, DYSF, PRKD2, BAG6, SLC30A1, PDS5A, SRRM2, RAB3GAP1, CEP97, OGT, BAZ1B, PLD3, STT3A, NPC1, ABCE1, GTF3C2, TTC17, ORC3, SUPT6H, OSBPL8, CNNM3, PRPF40A, SUN1, CLTC, SNX4, SLC2A3, TBK1, UBR5, ATAD2, NUFIP2, RPTOR, RETREG3, NUP107, MDN1, SYTL4, HIP1R, RTN1, STIM1, DIDO1, PPP3CA, GOLGB1, VIRMA, SEMA4C, RBM6, SURF4, PTDSS1, EXT2, OSBPL10, NCAM1, NOL6, KLC1, TRPM7, NUP188, RABGAP1, VPS13C, DDX54, FASN, CLUH, TMX3, PLCG1, COPA, CLPTM1L, DCHS2, SLK, STAG1, ABCA2, UFL1, RSL1D1, AGO3, RIOX1, DST, RIC8A, RNF213, SMARCAD1, IQGAP1, THOC2, CTNND1, CHD6, RNF20, PTPN12, MOGS, RNF121, SRPRB, TRIO, GTPBP4, SHKBP1, BPTF, CIP2A, SMARCC2, SREBF2, RAD21, NF1, LRIG3, TACC2, MACO1, CENPE, LRRC8E, ABRAXAS1, UBXN8, ANAPC1, ABCC5, GRAMD1B, ZGRF1, ADAM17, USP9X, ARHGEF40, MOSPD2, AHNAK, RRP12, CAMK2D, AIFM1, SYT11, SLC33A1, ZNF638, MAP1B, BRCA2, BLM, FXR1, HSP90B1, SACM1L, DDX24, EP400, PLK1, MACF1, RHBDD2, U2SURP, MBTPS1, LRRC8C, MAP4K4, EIF2AK4, IFI16, MYO6, NEDD4, CEMIP2, PBXIP1, AKAP9, VAPB, TENM3, SACK1D, POGZ, RAD50, SMC4, POP1, PLEC, QARS1, MED23, GEMIN4, WASHC2A, DNAJC13, MED12, EPS15, DLG5, SMC6, RICTOR, CPSF2, ASCC3, PIAS1, ESYT2, RRBP1, ANO6, MCAM, CAD, TLN1, INF2, CTR9, PLXNA1, STX8, IRS1, RIF1, STRN4, HSPA4, ITPRID2, PRRC2C, MAGI1, CASK, PITPNM1, IQSEC2, ZFR, PTPRK, USP39, NHSL3, TRIM27, YIPF5, ERCC3, STT3B, NFAT5, POLR2M, TNIP1, TXLNA, NES, BRD8, SAFB2, SLC30A7, SLC12A2, TOP2B, PCDHB8, ACSL4, RETREG2, MYH7B, CLASP2, ATP6V0A2, SEC61A1, NBAS, RBM12B, GIGYF2, SLC39A10, BEND3, PNPLA6, STIM2, ANKHD1, NBR1, TCERG1, VPS16, SLMAP, NXF1, DHX57, NUP205, PRPF8, SLC20A1, HDLBP, NFXL1, WFS1, KDM2A, YTHDC1, SNX14, CYFIP1, DNMBP, LRP10, TAX1BP1, NUP210, UPF2, WDR26, IARS1, NRP1, XRN1, SIRT1, PDCD11, SIPA1L1, MYO18B, PLXNB2, NOC3L, UBE2O, PCNT, AFTPH, UTP25, MSH6, VPS33B, GIT1, CLCN7, TRIP11, USO1, DNAJC2, KTN1, KIF4A, SMARCA1, TMEM131, EGFR, AUP1, ITPR3, SYNJ2, SCARF2, PTPRJ, ITGAV, DNM1L, TMEM214, PI4KA, KIRREL1, ZCCHC8, ACO1, SUGP2, HUWE1, DHCR7, LBR, EFL1, NPR2, SMARCA4, KIF20A, RPN1, AP3D1, XAB2, DNAAF5, HEATR1, STEAP3, ATAD5, MRC2, AGO2, WDR70, TBC1D1, ESF1, THBS1, COG1, CCDC88A, GBF1, MBOAT7, WDR33, GGT7, ITSN2, EFTUD2, AHCYL1, EIF4G1, FLNA, VPS13A, MAP1S, SNX9, UTRN, ADD3, WDR11, ICE1, UGGT1, COL1A1, KIF11, MTREX, FAM120A, ASPM, TPR, ARID1B, HCFC1, CNOT12, MAP4, SYNE2, RANBP2, PCNX1, PCM1, RAPH1, TRIM32, CLCC1, UHRF1, KAT7, ELFN1, AP1G1, FNDC3B, VAPA, DDX52, OSBPL11, PPP1R15B, LLGL1, UNC45A, USP54, NMT1, GTF3C1, MASTL, INPPL1, DDX50, LAMC1, DDX23, CANX, LRCH4, EPC1, CEBPZ, TMEM201, PPWD1, ASPH, TMCC1, ITGA2, UBR4, CDK5RAP2, SLC12A7, MYO1C, TNS1, ARHGAP29, TRAM1, GEMIN5, SPEN, TEX10, THRAP3, SNX13, TAOK1, SLC2A1, DHX37, CREBBP, ADD1, BAZ2A, UBXN4, DSG2, PCBP2, AHNAK2, TJP2, NUMA1, OSBPL6, EPRS1, SEC16A, TMEM259, ZNF281, CDC42BPA, PARP14, RANBP9, KIF2A, NVL, SCAMP3, RINT1, BRIP1, LUZP1, NUP85, SKIC3, TNRC6A, FYCO1, SIN3A, TRRAP, NACC1, ZMYM3, TAP1, EML4, MAML1, GPATCH4, SMCHD1, RPL18A, ZW10, PTK7, NOL11, TRIP12, LMNB2, PRRC2A, HACD3, LAMB3, SNRNP200, RELA, MAGED1, PARD3, FTL, COL6A2, DNAJC11, ANKLE2, LAMB2, SORBS1, SYNE1, CDC16, DCBLD2, CHTF18, AGRN, SKIC2, MFAP3, URB2, PLEKHG3, CSPG4, ESYT1, GOLGA2, RFTN1, ANO10, MATR3, PTPRG, TENM2, COPG1, AQR, NCAPG2, IPO4, USP11, JPH2, MON2, SENP1, FTH1, ITGB1, PSME4, HJURP, XRCC5, ATL2, KIDINS220, PFKP, TSC1, KIF5B, PARP4, ARL6IP6, DOCK7, SLC5A6, GTF2I, POLD1, ERCC6L, SYNRG, CTNNA2, CEP350, CEP152, CDC42BPB, CKAP5, PIGT, NOC2L, AKAP13, CAND1, FRYL, TJP1, DCAF1, WAPL, DVL2, AP2B1, DIAPH1, USP24, NEO1, RNF214, MICAL2, CTNNA1, DYNC1H1, BIRC6, AKAP12, CUL4B, HK2, RFX1, BLTP1, PLOD2, PSMD12, DDX21, HM13, RMDN3, ELMO2, CIT, CEP78, WDR55, CEP250, TLN2, POM121, ZFC3H1, DARS1, WNK1, POLR2B, SBF1, USP34, IGF2R, SMCR8, PCNX3, PRKDC, IQSEC1

Column: media-5.xlsx-Gene_Name-LBR
Genes (677): EPB41L3, SMCR8, SYAP1, ABCD3, DNMT1, ARL6IP6, EIF2AK3, AHNAK, IFI16, CDC42BPA, ANKHD1, GOLGA5, SMARCA5, RHBDD2, TBK1, STX5, SRP68, ACBD5, SREK1, RETREG2, DBNL, CASK, DAGLB, ZNF281, NOL6, ADD3, USP9X, TRIM32, OSBPL11, ITPR3, PEX14, NPLOC4, MAP4K4, DNMBP, PLEKHA5, PRPF31, THOC2, SIN3A, UPF1, SLC12A2, MICAL2, NES, MCAM, GEMIN4, WDR75, ACLY, RAD50, ATP6V1A, PLXNA1, MTREX, CTTNBP2NL, TRIM27, DST, SMARCC1, ANXA6, MAGEC1, SNRNP200, MYO6, IARS1, RNF121, PLCB3, ARHGAP35, TBC1D1, GSPT2, HSP90B1, TMEM214, DNAJC1, CHMP7, MYO1E, KIF5B, STK4, NBR1, FMNL1, PTPRK, OSBPL10, OSBPL8, WDR11, RHOT2, GOLGA3, SMC2, CNNM3, CC2D1B, STEAP3, GRAMD1B, RNF213, RTN3, SLC2A3, AAAS, SKIC2, CUL4A, DOCK6, TCIRG1, ANKRD28, XPO5, POGZ, VCP, NEK9, EMD, VAPB, MASTL, GOLGB1, ABLIM1, POLR2B, POLR2M, TBCD, ABCF3, SEC23B, ITGB5, DNAAF5, AP3B1, MFN2, DDX42, HYOU1, DNAJC13, LBR, DPYSL3, BUB1B, WDR59, NCAPG2, CMTR1, ACSL3, OSBPL9, GPATCH1, MVP, ITGAV, RICTOR, COPA, KIFBP, STIM1, STX18, SLC12A7, VPS16, MCM4, SNX9, TMEM201, ITGA3, DHX9, ABRAXAS1, GPAA1, LRRC8A, CCT8, PRMT5, FNDC3A, UFL1, SUPT16H, AKAP12, USP34, WDHD1, RBM12B, CLMN, ABCF1, DDX52, AKAP8L, SCAF4, ASPH, CSPG4, ZNF608, PWP2, ATP6AP1, MFAP3, TPR, RFX1, COG1, AMPH, ZCCHC8, CDC27, MOSPD2, POLA1, GOLT1B, NUP205, AP1G1, SMG8, ERGIC2, INF2, LUZP1, NUP133, MIOS, OPA1, PYGB, CYFIP1, VPS13C, RAB3GAP1, DNM1L, RPTOR, HELLS, BAG6, ANKLE2, CAMK2D, INPPL1, STT3B, USP19, SUMO1, FAM114A2, CHTF18, DDR2, USP33, JPH2, SBF1, NEDD4, RFTN1, HSPH1, XPOT, EPHA2, TSC1, KIRREL1, TRIO, SYT11, MBOAT7, SLC33A1, WDR3, ITGB1, KPNA4, EXOC7, SLMAP, CNOT1, SKIC3, PTPRG, MAP1S, MXRA7, GRAMD1A, MACF1, STAT2, MOV10, PPP1R15B, PIAS1, CNOT12, CORO7, DNAJC11, SMC3, WASF2, AGO2, PFKL, RRBP1, DDRGK1, FKBP8, MAP4, RBM6, USP32, PCDHB8, LZTS2, NF1, EHD1, STX8, PITPNM1, ZW10, DHX38, LRIG3, CEP250, IQSEC1, MYH9, PCNX1, RNF20, MB21D2, AFTPH, PPP6R3, NEXN, PDIA4, SNX19, CNNM4, TMCC1, ZFR, DYSF, MYOF, MACO1, TAX1BP1, NUP155, DHX15, BAZ2A, MYH10, CTR9, STRN, OGT, SCFD1, ITPRID2, TMPO, ECE1, SF3B1, REEP5, SNX17, SRP54, SEC31A, NIN, GLE1, DDX23, CEP170, NCAPG, ATL3, GGT7, NUMA1, ASAP1, HAUS5, ARID1B, AQR, MYO5B, DCTN1, LARS1, SEC63, PREB, HEATR1, TJP2, DDX55, KIDINS220, SACM1L, MED23, MSH6, ZC3HAV1, POLR1A, CDCA2, PRPF8, PPWD1, SMC6, PARP4, HUWE1, TENM2, CDK5RAP2, ADAM17, NPR2, USP54, MYO18B, DPYSL2, TAOK1, NECTIN2, CHUK, UBE4B, EFTUD2, SRCAP, VPS13A, ANO6, TUBB2B, IGBP1, MTDH, MIA3, MDN1, LMF2, RANGAP1, CAND1, CAPN2, RIOX1, TRIP11, VPS33B, SACK1D, FXR1, SIRT1, MYH14, SH3BP4, SYMPK, KTN1, RPAP3, SLC4A7, TJP1, GPD2, LRP10, MYO18A, ATP2A2, NOL8, MED24, ITGA5, SYNE2, GTF3C2, LMNB2, TOP2A, ATAD2, EXOC4, LCP1, ZFP91, SEC24B, EIF3B, NSF, NBAS, FBXL18, SF3B3, RABL6, GIT1, CIP2A, BCAP31, SMPD4, PSME4, DOCK7, BIRC6, MAVS, SACK1G, WDR36, SNX14, DDX21, PPFIA1, CNST, IPO7, CIT, DCAF1, IQSEC2, TCERG1, COPG1, MAD1L1, MIA2, POR, RINT1, G3BP1, RTN4, WDR70, GSPT1, PIK3C2A, PCM1, HDLBP, RELA, AXL, KPNB1, MAP1B, USP5, TOR1AIP2, DHX57, KLC1, AIFM1, USP7, STT3A, SOAT1, SRPRA, SUPT6H, PRKCA, TRIP12, SMCHD1, DIDO1, VRK2, ZFYVE1, SRPRB, KDM2A, INCENP, SEMA4C, ESYT1, PDS5A, SENP1, MARS1, TLK2, UNC45A, MAGI1, FAM120A, PCNX3, ATP2B1, MYO3B, GGA3, SND1, AP2B1, NOC3L, MON2, PI4KA, SUN2, CCDC47, PLOD2, CTNND1, ABCA2, PNPLA6, RANBP6, SNX13, ERCC6L, NUP85, USO1, XPO1, KIF4A, EPS15, SMARCA1, NMT1, NUP188, USP15, DDB1, NOL11, SCFD2, FRYL, EIF4G1, PBXIP1, CTPS1, ACSL4, NVL, DCBLD2, IPO4, AHCTF1, PIK3R4, ARHGAP29, REPS1, ELP1, GSDME, SLC39A10, SBNO1, UBA6, BLTP1, AKAP9, PPP1R10, AHCYL1, OSBPL3, NUP98, COPB2, XRCC5, LEMD3, EIF3C, STRIP1, CTNNA1, PRPF40A, PIGU, GYS1, SUN1, ANO10, CCDC102A, VPS35, GTF3C1, IQGAP3, ROCK2, EPC1, ITGA2, PDCD11, RIC8A, TOR1AIP1, USP11, PDGFRB, MYO1C, GGCX, CUX1, SEC24A, AMPD2, INO80D, THBS1, EIF4B, ZYX, DSG2, RAB3GAP2, ORC2, ARHGAP12, RANBP2, KPNA3, HACL2, MATR3, CLCN7, GPATCH4, YTHDC1, THRAP3, BRCA2, URB1, CDH2, TNFRSF1A, STRN4, SGPL1, PDZD8, ACBD3, SRPK2, NUP50, ARHGEF40, IRS1, LARP1, LSG1, ITPR1, ELFN1, ASCC3, ESF1, ATP6V0A2, UPF2, XAB2, CTNNB1, SLC2A1, HK1, LAMB3, NUP93, POM121, TACC1, DVL2, SH3PXD2B, GFPT1, PKMYT1, LIG1, TRIM25, SPART, UBR5, ANAPC1, AMFR, ORC3, PSMD2, TOP2B, PRPF3, AUP1, ITSN2, NCAPH, NOTCH2, TEX2, SLC20A1, ZC3H14, CENPE, KDM1A, RMDN3, PURA, AFDN, SQSTM1, SLC30A1, NUP153, AKAP13, POM121C, NUP107, NFAT5, NDC1, RTN1, GANAB, TRPM4, PRKAA1, NCAPD2, SLC27A4, SART1, AGO3, SYNRG, SCYL1, EIF2AK4, WDR33, CEP97, CREBBP, SUGP2, HCFC1, HM13, TTC17, IPO9, DYNC1LI1, BRCA1, RBM5, MEPCE, LAS1L, OCRL, NUP160, ATL2, CKAP4, KLC2, STIM2, SIPA1L1, MTA1, LRCH1, CCDC6, VAPA, GTF3C4, CLCC1, PLCG1, ZFC3H1, SMARCAD1, ADAR, NCAM1, CAD, TENM3, FNDC3B, SYTL4, LAMC1, SEC22B, CHAMP1, UBXN4, PRKDC, UGGT1, STRN3, MRE11, DNAJC10, ESYT2, DHX16, MTCL3, SYNE1, OSBPL6, PTPRF, CKAP5, DDX24, SREBF2, NCKAP1, HSPA5, TUBB, NEDD4L, COL1A1, LNPK, ZNF148, NUP210, CASP8AP2, TXLNA, HSPA4, CAMK2G, SETD1A, DCHS2, CALCOCO2, KIAA1671, NEFL, VEZT, AP3D1

Column: media-5.xlsx-Gene_Name-Nesprin_4
Genes (89): RBM12B, DNAJB4, TRIO, ERCC6L, CLIP3, TUBB, SLC2A3, LAMB3, MYO3B, CDKL3, CDC27, ITGB5, TRRAP, MOSPD2, UBA6, RIC8A, PPP2R1B, RTN3, MYO1C, MYH11, KIRREL1, KLC2, TOP2B, SMPD4, SPTBN1, DNMT1, HSPA8, DHX57, SMG8, EHBP1, SUN2, MYH10, PREB, DDX55, MMS19, FLII, MYO18A, AKAP12, TMPO, EIF3A, PDIA4, SREK1, ELP1, PPFIA1, ZNF608, MISP, LNPEP, UTP20, EMD, LRCH4, EPS15, ZNF281, LCP1, POM121, ABLIM1, XRCC5, MYO6, PYGL, CSPG4, HSD17B11, DNPEP, DNAJC11, TJP1, MYH9, DHRS7, RAB3GAP1, EPC1, NEXN, INO80, HAT1, VANGL1, DST, MYH14, MAGI1, ANAPC1, CEP104, HNRNPLL, AKAP8L, RACGAP1, IQGAP3, AIFM1, MED12, SLC20A1, RAB3GAP2, TLK2, DDRGK1, BAZ2A, ESYT2, TOP2A
